Paper: PMC5123256
Source: Rummagene, which extracts columns of genes from supplementary tables. Genes are given as human symbols even where the study used another organism, and not in the table's order.

Column: 12881_2016_351_MOESM2_ESM.docx-0-Symbol
Genes (23): FYN, MARCKS, TRAF3IP2, SPATA6L, DNAH5, LAMA4, COL10A1, CCN6, CDH12, NT5DC1, HS3ST5, HDAC2, RFPL4B, CDH6, GLIS3, FRK, SLC1A1, SLC22A9, TRIO, REV3L, FAM229B, TUBE1, CDH9

Column: 12881_2016_351_MOESM2_ESM.docx-1-Symbol
Genes (27): MIPEP, ABCC6, ABCC1, PLAAT5, MGAT4C, NTS, LGALS12, C1QTNF9B, SGCG, NOMO3, NDE1, MYH11, CEP20, SACS, PLAAT2, METTL15, NPIPA5, BMERB1, MPV17L, C1QTNF9, SPATA13, KIF18A, PLAAT3, MARF1, PLAAT4, RASSF9, TNFRSF19
